Paper: PMC12326042
Source: Rummagene, which extracts columns of genes from supplementary tables. Genes are given as human symbols even where the study used another organism, and not in the table's order.

Column: cep-2024-01830.nxml-Table_1-Gene
Genes (9): ADSS1, KCNQ2, KCNC1, TSC2, SPG11, SCN1A, SCN2A, CACNA1E, ATP1A3
